Source: Rummagene, which extracts columns of genes from supplementary tables. Genes are given as human symbols even where the study used another organism, and not in the table's order.

Genes (64): IFIH1 SDC4 CXCR1 MYD88 LYZ NFKB2 TRIM29 SOCS3 MX1 BCL2A1 GCH1 IL10RA IL13RA2 TRIM25 TGM4 IL15 LIPI PFKFB3 IL10RB IL22RA2 NOS2 IL18 TLR7 IL12B IFNG IL10 SNX10 BATF3 B2M RPL37 ATF3 IL1B PTX3 CCL20 OASL IL6 TLR3 SOCS1 IFITM3 MMP1 IRF1 PPARG TLR4 JUN CD83 FKBP5 CCL19 RASD1 LITAF IL4I1 STEAP1 IL17REL NFKBIZ ACTB IFITM5 CXCR4 CD74 STAT3 TNFAIP3 IFIT5 TRAF3IP2 ZC3HAV1 STEAP4 LYG2
Column: jvi.01103-26-s0003.xlsx-Sheet1-Primer_details_for_Fluidigm

Paper: PMC13712957
